Paper: PMC5833343
Source: Rummagene, which extracts columns of genes from supplementary tables. Genes are given as human symbols even where the study used another organism, and not in the table's order.

Column: 41419_2017_Article_63.nxml--Gene
Caption: in lung ADCs has led to the development of effective personalized treatment strategies (Table **1**)  Main genetic alterations in lung ADC and related targeted therapyEGFRALKMETRETROS1KRASBRAFPIK3CAMEK1
Genes (9): ALK BRAF EGFR KRAS MAP2K1 MET PIK3CA RET ROS1
